Paper: PMC9492936
Source: Rummagene, which extracts columns of genes from supplementary tables. Genes are given as human symbols even where the study used another organism, and not in the table's order.

Column: fendo-13-866116.nxml--Regulator
Caption: shows a vital function in the occurrence and development of lipid metabolic diseases ( **Table 1**)  Multiple functions of RNA m6A methylation regulator in lipid metabolic diseaseMETTL3FTOIGF2BP2IGF2BP1/IGF2BP3YTHDC2METTL14
Genes (5): FTO, IGF2BP2, METTL14, METTL3, YTHDC2
